Paper: PMC9551069
Source: Rummagene, which extracts columns of genes from supplementary tables. Genes are given as human symbols even where the study used another organism, and not in the table's order.

Column: fimmu-13-904137.nxml--Antigen
Caption: overexpressed in colorectal cancer, can be used as a target for CAR-T cells. In **Table 1**  Clinical trial of CAR-T cells in CRC(https://clinicaltrials.gov/)NKG2DLPhase 1CEAEarly Phase 1Phase 1Phase 2MSLNEpCAMMUC1HER2B7-H3EGFRCD133c-Met
Genes (7): CD276, EGFR, ERBB2, MET, MSLN, MUC1, PROM1
